Source: Rummagene, which extracts columns of genes from supplementary tables. Genes are given as human symbols even where the study used another organism, and not in the table's order.

Genes (785): HACL2, LOXL4, ARID3A, CSF1R, SKAP2, MAFB, NEU3, PEG3, ADSL, HDHD5, SUPV3L1, RGS4, BUB1, MFGE8, NAP1L3, GPRC5B, DNAJC4, SETBP1, GPR157, METTL8, COMP, FRY, OMD, CPXM1, CENPE, KIF26B, FRAT2, SRRT, TM4SF18, CAND2, PPP1R3C, TXNL4B, ARPP19, RIN2, SPARC, MMP2, PPIC, DHX15, COL5A1, CCL20, EFHD1, ADAM12, TRA2B, DNA2, SLC39A1, EMP1, PTRH2, MARS2, ASPN, COL5A3, FEZ1, CWF19L1, UNG, SFPQ, GFPT2, CDC6, GINS3, EDIL3, PRELP, GOLIM4, APOD, EWSR1, HAS1, MYH11, STX8, TIMP1, LMNB1, CEP250, CCL2, LMCD1, KIF15, GASK1B, CD36, ALPL, RGS3, NEFH, PJA2, CENPA, DENND3, TMEM161A, MFAP5, COPS7B, ANGPTL4, HOPX, FANCI, PRMT1, TRMU, TREM2, MAB21L2, RCAN2, COPZ2, SPOCK1, AXL, HEYL, PPID, INPP5K, RBMS3, APLNR, ADAP2, KRT6B, FEN1, TUBA1A, RHOC, SKA1, RUVBL2, NOVA2, CXCL2, COLEC12, PLAU, GPR68, LZTS1, GMNN, ORC1, TPX2, C1R, KIFC3, STARD7, SLC24A3, TOP2A, HELLS, DNPEP, CD109, LBH, ATP6V0E1, STX12, FAP, CD320, CHST15, WDR18, AIF1, LOXL1, MMP19, MYOF, CYP1B1, EID1, KCNE4, ANGPTL2, VCL, TRAIP, FSTL1, SPARCL1, RAD54L, IL17RB, PNMA8A, NCAPD3, GLT8D2, TSHZ2, NAP1L4, SF3A3, MMRN2, SLC12A4, TYROBP, ATP6V0C, CCNA2, RBL1, TYRP1, TM4SF4, ECSCR, MARCO, ACTG2, CDK1, AMD1, NDFIP1, VAMP8, RBPMS, POLR3G, ADCY3, ARL2BP, SERPINH1, SCG2, MFAP4, GAS7, RANBP1, FBLN2, LRRC15, RFC4, SGK1, BRIP1, NEIL3, BCL7A, COL3A1, HDAC7, ODC1, LPL, A2M, HNRNPD, LRRN4CL, RUNX2, FBL, BRCA1, INHBA, IL12A, VASN, LY86, CDKN1C, RBMS1, LTBP2, EPHA3, AGGF1, MAP7D1, NR2F1, VWF, ZEB2, SCARA3, HOXA5, NEXN, BMERB1, CTSZ, VIM, TACC3, GAR1, RECQL4, PLSCR4, SCARF2, WDR43, CCNB1, PTHLH, ARHGAP24, POSTN, FLNC, VASP, ROBO4, CLU, PDGFRB, KHK, TTPA, GEMIN7, TCEAL2, GLIS3, SFRP4, EPB41, CILP, DNAJC7, COL4A1, PBK, PAMR1, RGS5, FST, FXR2, GEM, PDZRN4, GGT5, CFH, MEF2C, KIF20B, PDGFRL, NOP16, GPX7, TNFRSF12A, ELK3, HEXA, DLC1, CCDC80, TIMM13, MAD2L1, FGFR1, UTP20, NUP205, MLLT11, WDR4, DCN, FIBIN, BCAT1, FILIP1L, CSPG4, TNFAIP6, NHSL2, COL1A1, GPNMB, PTGDR, ESM1, SERTAD2, TGFBR2, COX7A1, PLAUR, PDGFRA, C19orf73, EPHA4, LAMP2, QKI, BCL6B, HCFC1R1, MMP11, FOXC2, SNCA, IGFBP5, NUP50, FYN, ETS1, TGFA, ZNF471, SIGLEC1, HTR2B, CDH11, ZNF117, ZNF521, RRP1B, CHAF1A, GLIPR1, IGFBP3, GSTM5, ABHD2, TRO, SEC14L1, TGFB2, ACTA2, GABARAP, MS4A7, FBXL7, PDLIM4, ACSS3, CAPZB, DEPDC5, MRC1, TMEM255A, MYC, LOX, SMAD1, BNC2, CZIB, FBRS, GNAO1, BICC1, PLK4, TPST1, HTRA1, LMOD1, CAV1, COL5A2, FBLN1, CRABP1, ZCCHC24, SELPLG, FOXC1, ARL4C, PTGIS, ETV5, GAS1, SPAG5, ISLR, S100A11, RGL2, ATOH1, PCDH17, IFRD2, SYCP1, ADARB1, NOG, EMILIN1, RASL12, CAVIN2, MRPL44, ITGA7, PALMD, C1S, PSPC1, ITGA3, PCDH9, CXCL3, RGS16, ANXA1, F13A1, MAPKAPK5, KRT6A, KLC1, AURKA, MGP, APBB1, WDR45, RBP3, ARPC2, PLCL1, EBF1, DCHS1, MAGED1, NOS2, NUP85, GPX3, METTL9, PPP1R14A, CCNF, ITGB1, SLC22A17, IGF1, NCAPH, COL17A1, FBN1, CLDN5, COL6A1, TJP1, NUP210, DCLRE1A, CALB2, RAI14, PXDN, PTGER3, UBE2N, TMBIM4, UHRF1, CDK2, BHLHE41, DCLRE1B, HMGB2, CNPY4, EBF2, ENTPD1, PRRX2, RELB, APBB2, GPR4, PLAGL2, SERPINF1, SCEL, PLN, VAMP2, SLC12A2, GFI1, CD59, CD63, S100A6, SNRPF, URB2, ENPEP, PTPN12, PILRA, PSMG1, PLXND1, NCAPG2, CNN1, DNM1, KLF9, CDC7, ZEB1, TCF3, NOTCH4, CLEC14A, PAICS, OLFML2B, ALDH1A3, EFEMP2, CXCL1, CTSK, CCN2, UBE2C, SDS, NRP2, KDM6B, HS3ST2, PLK2, KLK8, VCAN, LAMC2, MAP1A, XYLB, PACS1, DAAM2, CPE, DHX57, SPINK1, MSLN, ELN, MYL9, SHC1, MAP3K2, ENTR1, PHLDA1, PURA, CRABP2, ANXA2, TPM1, AKT3, PPL, CDCA3, TATDN2, CALD1, PTN, HUWE1, COL11A1, AEBP1, CD248, LUM, EFEMP1, MAPK3, FUT4, EXO1, GJA4, H2AX, LY6H, PRR5, CLIP1, MKS1, FKBP15, NDEL1, RORA, STK11, PGR, MAGEA6, NOL11, THBS1, TAGLN, RARRES2, DCTN2, ZBED2, CAPG, PABPC4L, NOX4, LTC4S, SNED1, UBQLN2, ATP6V1E1, CDC25C, THBS2, RBM15, A4GALT, DIO2, STX4, RETN, COL14A1, GINS1, HYAL2, MITF, SPP1, GLT8D1, SFXN3, POLR1G, HSPG2, PTTG1, CSRP2, LRP1, NPTX1, KLHL11, VPS35L, DYSF, ERG, HSD17B6, C5AR1, CORO2B, TRIM25, FKBP10, ATP6V1D, GLI2, TRIOBP, CACNB3, ZNF142, LDB2, GNB1, PLAT, RASIP1, CDR2L, MRC2, BGN, HJURP, SDC2, TROAP, FES, TIMP2, MXRA8, SGCD, DHFR, GPRASP1, ADCY2, CRISPLD2, ADAMTS12, OLR1, FARP2, PODXL, EZH2, SULF1, EPHB2, FBLN5, MXRA5, ST3GAL1, GCNT2, TIE1, PALLD, ESAM, FLT1, ADAMTS3, MEIS2, PBXIP1, MAP3K13, DPYSL3, LGALS1, MCM10, CD163, OLFML3, SYT11, PLEC, PDGFB, HOXA6, MYLK, COL18A1, MSR1, CDC25A, HOXA4, ARHGAP29, SPTBN5, ITGAM, PARVA, MN1, BZW2, SH3GLB1, FABP4, AKAP13, PHF1, PCDHB11, XYLT1, COL12A1, BASP1, BCHE, CAV2, APOL6, GPR137B, TMEM87A, MYBL2, COL6A3, FXN, KRT16, RRM2, GPM6B, DPYD, HOOK2, KCNJ8, MYL2, EGR3, PASK, ADD1, SLC7A6, NGFR, TSC22D3, PLA2G5, C7, PCOLCE, IGFBP6, IRF8, CSTF1, NUCLEOLIN, APOE, KIRREL1, THBS4, RDX, TMPO, SOX17, GUF1, SERPING1, FXYD6, AGMAT, VSIG4, YIPF6, KIFAP3, PODN, IL4R, HIVEP2, POLE2, GAL3ST4, SAFB2, HOXB2, DOK5, COL1A2, TRH, OLFML2A, TNFSF4, CDH5, ENG, NID2, IQGAP1, MAGEL2, PDLIM7, LAMC1, FOLR2, CLEC11A, ITGA11, STMN2, PDLIM3, FN1, TRPC4, PAEP, RBM34, KIF2A, LRRC17, TNFRSF1A, CALHM2, CRMP1, GNA15, NSD2, THY1, LSM6, KDR, SYNPO, CCDC102B, SPAG7, COL13A1, CDT1, KANK2, KIF11, COL10A1, EMP3, GREM1, HIC1, ANXA5, TCEAL4, ILK, SOX13, CDH19, ANTXR1, CCN4, HAVCR1, RPLP2, PAXIP1, DGKA, THSD7A, VGLL3, CRLF1, ZFAND3, CD93, HS3ST3A1, PEAR1, CACNA1C, ZWINT, TTF2, MYB, DTYMK, JAKMIP2, PTTG1IP, TPM2, DBF4, COL6A2, NT5DC2, HAUS5, MYO19, CAPN2, GNG11, ADAMTS2, MYCT1, SCRG1, TNS1, PHLDB2, PAFAH1B1, LAMA3, EPYC, PLD2, SKAP1, RACGAP1, RNF11, RCN3, CMSS1, BIRC5, CD34, GSDME, THBD, FERMT2, SOX11, EVC, WDHD1, TMEM119, CHEK1, EGR2, ADAM8, CBX6, PCSK5, LAMB3, STAB1, GIPC1, WDR13, DACT1, MKI67, CDIPT, PRRX1, GZMB, COL8A2, RNF7, C1orf54, LAMA4, RHOJ, SLC19A1, ANGPT2, IRF1, HOXA7, STIL, CYBRD1, TGFB1I1, S100A4, HSPB7, RTL5, FSCN1
Column: mmc3.xls-rfs_bts_filter-Unnamed_1
Caption: and significantly correlated with prognosis, were eventually identified and defined as robust prognostic genes (**Supplemental Table S3**)  Supplemental Table S3Robust prognostic genes

Genes (99): GNG11, PAMR1, APBB1, PALLD, WDR18, PPL, URB2, TMEM87A, GPM6B, CXCL2, RGL2, SCRG1, APBB2, GFI1, PRELP, UBQLN2, HIVEP2, PEAR1, GPR157, VASP, GZMB, TM4SF4, NT5DC2, ACSS3, LZTS1, ZNF521, PLAT, IRF8, KRT6A, DHX57, EGR3, RGS16, SPARCL1, DNAJC7, MAP3K13, SLC7A6, CRABP1, FARP2, NOVA2, TAGLN, ST3GAL1, MYL2, CDR2L, IRF1, CRLF1, ODC1, LMNB1, HAVCR1, ADCY3, THSD7A, SKAP1, GOLIM4, YIPF6, CCL20, DNAJC4, STARD7, VAMP8, SAFB2, ALPL, HUWE1, HSPG2, SH3GLB1, KLF9, PHLDA1, EPB41, MAGED1, EPYC, AGGF1, SLC39A1, SPTBN5, STX4, TCEAL4, PTGDR, SCG2, HOXA5, FKBP10, TRMU, RBP3, ENPEP, SLC12A4, DBF4, EBF2, FXR2, HDAC7, MAGEA6, TCF3, ANXA2, KLK8, RBM34, MRPL44, CPE, CD36, PRR5, LY6H, SMAD1, SPINK1, ESM1, HCFC1R1, LAMP2
Column: mmc6.xls-Sheet1-Unnamed_1
Caption: model (Supplemental Fig. S2), we generated a TMRS gene panel consisting of 100 genes (**Supplemental Table S6**)  Supplemental Table S6Genes of TMRS panel

Paper: PMC6491960
